Source: Rummagene, which extracts columns of genes from supplementary tables. Genes are given as human symbols even where the study used another organism, and not in the table's order.

Genes (7): MMP9, PTK2, LCP1, PTK2B, TERT, CDH8, MMP25
Column: bcr1356.nxml--Unnamed_9
Caption: regions of gain present in more than 30% of the primary tumors (Additional file **2**)  Regions of high-level copy number gainKISS1EGFRWHSCIL1, FGFRMYCPTK2DDB1WNT11, PAK1GAS6TAF15, MLLT6, ERBB2PPM1DMMP9ITGB2

Genes (9): GAS6, MMP9, PPM1D, ITGB2, PTK2, KISS1, DDB1, MYC, EGFR
Column: bcr1356.nxml--Cancer_genes

Paper: PMC1410746
